Paper: PMC9353269
Gene lists read by software from the paper's tables and supplementary files (Rummagene). Names were converted to human gene symbols, whatever the organism studied; row order is not kept.

Column: Table10.XLSX-ceRNA网络-node2; Table11.XLSX-lncRNA-miRNA-mRNA-Symbol
Caption: Click here for additional data file
Genes (70): ZNF285 HPR PLG ZNF488 HPDL FXYD1 SLC25A10 WDFY3 FZD3 WDR5 CLEC5A TMIGD3 SGCE ADM SCARA5 PABPN1L FBXL13 USP28 CCR9 AUNIP CEACAM1 SIRPB2 CENPL SIPA1L2 B9D1 ACSBG1 RSU1 MBP PKD1 SH3TC2 LRG1 PLIN4 NCAPG2 ADAMTS17 KLHL31 HMGB3 AKR1C1 SBK3 KIF11 GK HTR1B FBXO16 PTPRS GARIN1A BAALC CDNF ZNF528 LGALSL ACSL1 TMEM235 MUSK UCHL1 CLEC4E NAIP GPLD1 NPHS2 FAM131B CLCN3 MYOM2 SCAMP5 NUF2 NANOG CLEC18B SARM1 BNC2 SYDE1 TSC22D2 GBP6 SLPI PMEPA1

Column: Table6.XLSX-diffSig-Symbol
Caption: Click here for additional data file
Genes (111): TRIP13 KCNH4 HMGB3 CYP27A1 ASPNAT SGCE UCHL1 CNN3 MBP WDR5 SEZ6L2 TMEM235 ZNF488 CLCN3 MUSK RNF225 GBP6 SIPA1L2 AUNIP KRT86 LGALSL SLC22A4 TM4SF19 BAALC KIF20A CDNF SYDE1 FZD3 PMEPA1 HSPA6 FXYD1 ACSBG1 CLEC5A TSSK4 SMIM1 HPR NLRP7 CRYM PKDREJ ZNF285 SARM1 TMIGD3 AIM2 CCR9 GPLD1 MYOM2 SIRPB2 SLPI GINS2 MTBP CUX2 AKR1C1 SH3TC2 PKD1 SCAMP5 B9D1 HP GK RGL3 NCAPG2 TSC22D2 FBXL13 SBK3 PTPRS ZFP2 NUF2 RSU1 PLG FAM131B SCARA5 CENPL CD160 HTR1B KIF11 SLC25A10 COL6A2 OR6K2 ACSL1 SPIDR NPHS2 APCS ZNF549 HUS1B ADAMTS17 ANXA3 ADM GK3 NAIP NANOG MYBPC3 HPDL PABPN1L B3GNT5 WDFY3 BUB1B LRG1 CRISP2 CLEC4E KLHL31 USP28 ZNF528 EPHX4 CLEC18B BNC2 GARIN1A PLIN4 TNFRSF21 HMMR CEACAM1 FBXO16 FBLN2

Column: Table5.XLSX-GeneCards-氧化应激基因-Symbol
Caption: Click here for additional data file
Genes (2127): VASP RAD52 TYMP ALDH5A1 IL6 UBA52 KCNJ5 HSPA9 WFS1 DNASE1 TRPM3 UCHL1 MAP1LC3A STAT1 ENO1 NDUFB10 ATF3 TRPC3 TERT UROD IL4R CXCL10 SFTPB KIF1B GLO1 GHSR ALDH3B1 APOB IGFBP1 MAPT PAK1 MRPL3 FGF8 GUCY1A1 ATP2B4 PEX19 LCN2 HLA-B MICB SP1 MEF2A ICOSLG COL4A1 FOXO3 VIM NEFL CDK4 TSFM GSK3B ERBB4 MT1A CD28 PRL IDH1 BEST1 NRAS YTHDF2 FOSB EPHA3 TFRC HTRA2 FECH XPO1 GSTM5 XBP1 PDYN SNRPN CYP1B1 GADD45G LAT NCOA2 SLC25A20 SIN3A MDM4 SPR ACAA1 F13A1 COL2A1 GSTP1 CHEK2 GPD1 HMOX1 DDRGK1 KRT8 HSPB2 PGD NR3C1 ANGPT1 SYK PSMC6 CREB3L1 TREX1 LEP UGT1A8 CREBBP KITLG DCN MYB DDIT3 SHH OPRM1 SNAP25 EGLN1 SDHA SLC9A1 CHI3L1 STAT2 NDUFS8 MLH1 ERO1A FKRP MITF PIN1 IL11 IFNGR1 CCL4 EHHADH REL UGT1A1 FH MRPS16 KARS1 HLA-DRB1 IL13 ACAD9 TGM2 ADAMTS13 SLC18A2 HAO1 HRH1 KDR SLC1A2 EIF2AK1 TNNT2 NTRK2 PAX6 LACC1 NCK1 PEX26 FBXW7 TLR9 PTH SMAD7 GLRX2 ITPR2 ANXA5 CPT2 RAC2 IER5 PLK1 PON2 ADD1 IL17RA PPOX CYP2A6 DICER1 LIAS GRB7 ALDH3A2 TET2 GAD2 BCKDHB IFNG CHAT PCCB PYCR2 OXTR CDK6 GDNF PDE3B DNAJC3 TACR2 PCCA HSD17B4 LIPC SIRT6 WRN DES BAX ARNT MT2A APOA2 MPC1 ERCC1 HTT CSNK2B UQCRFS1 PXN KMT2A SESN2 BAK1 PIK3CG DCD MYOCD WIPF1 OPTN UGT2B7 RIPK2 CYSLTR2 MAP3K5 ABCA4 SPINK5 SLCO1B1 WWOX SLC18A3 CSF3R MICA FLT4 DHCR24 RHOA FMO4 THBD SUOX IKBKB OXA1L CETP LMNA CYP7A1 DDX3X CYP20A1 NRF1 QRSL1 GHR OGDH BAG6 VDAC1 CALCA NDUFS4 ACAD11 ADAMTSL1 ATP2A3 GATA3 NR2E3 CALR HSPE1 GHRHR TRPA1 TKT IL1A H3C2 ENG CD40LG LTF ARRB2 CYP4F2 CREB5 TAF1 SLC5A7 CALB1 PML RRM2B EEF1D ACADSB KCNQ1 NR2C2 SOD1 STAR ADAMTS4 DLG4 NFE2L1 CYP11A1 CYP2U1 DRD3 GLUD1 NOX4 SMG1 PALB2 CHRNA7 KCNJ2 PRKRA SLC25A32 YARS2 CASR LPO INPP5D GSTO1 LMNB1 HLA-A CRH UGT1A7 ABCG2 CTPS1 ERCC8 QRICH1 HYOU1 CCL20 JAK1 CPT1B NDUFA9 UBE2D3 PPIG MLXIPL SOD3 ATM HSBP1 HGF TYR NONO NFATC2 PDE5A DDAH1 STIP1 ABCC2 KCNE2 KIF5A F5 IL17F PTEN IL6R MT-ND3 CYB5R3 CXCL9 DKK1 SLC8A1 DAPK1 GAB1 UBB KIF1A PPP5C GYS1 VEGFA P2RX7 KBTBD13 GH1 CASP3 ANK2 BAG1 CDC25C LYRM7 ACTA2 CACNA1H TRIM21 CASP1 PDIA2 GADD45B SCN2A IL2 BCL2A1 RAPSN PDHA1 NDUFAF3 TPH2 MUC7 VDR GSTM2 HMGA2 PIK3R2 FBN1 SERPINH1 TPD52 CDKN2A RELB SELL MRPS25 CRHR1 TNFRSF10A CYP11B2 TNFRSF10B EPHX2 FOS OPRK1 HSP90AB1 CRMP1 CCND3 MSRB1 CS CLEC7A ITGB4 RAD51C FYN APP XRCC3 UQCRC1 APLN GRM1 FGFR1 NR1I2 ALDOA RPS6KA4 ABCC3 IL23A EEF1A1 OXSR1 CD9 FGF21 NLRP1 SLC7A11 KL RAD9A AKR1C3 MECP2 ABCB7 VARS1 GRK1 CR2 IRF1 PPP1R15A G6PD FCGR2B NR1H4 DUOX1 PIK3C2A TCF7L2 PDGFA CAV2 PPP1R12A PRKD2 NFKBIA LCK CR1 PDGFB RPS6KA1 SLX4 NDUFA12 KCNE1 PLEC SERPINC1 PC LYRM4 TNFRSF13B NKX2-1 NAGLU BRAF MAPKAPK2 CYP2D6 CDK7 ELN PTPN2 TARDBP PPARA MYC MT-ND2 PLP1 ACACA PDGFRB CPT1C PTPN1 SCARA3 NOS1 GSTM1 RTN4 ESRRA CCK IRAK1 NDUFB8 COX5A GARS1 GPX7 TEK ADAM10 AKT1 TREM1 MMP9 CALM2 POU2F1 PKP2 NCOA1 YY1 ANXA1 DIAPH3 CANX EIF2B5 NPHS1 POR TRAF3IP2 TACR3 HDAC6 CCDC88A HSF1 XRCC4 FDXR BSCL2 BDNF POMC GFER PTGIS KCNA2 TPP2 ABAT KLF2 HNRNPA2B1 GRP TNFSF11 TBC1D24 CD4 AOC1 CD55 CYBA CDKN3 CRTC2 DDB1 SFXN4 AQP2 SERPINA6 DDB2 PAFAH1B1 NGB SLC7A7 ENO2 AKR1B1 FKBP5 GLA MMP3 MT3 FTL ALDH3A1 ANG CYP2C8 PDCD1 C1QBP PCK2 H4C1 TPT1 EGF LEPR KCNB1 SGK1 H3C14 ACP5 HRAS EIF2S1 ALK CRYAB DAXX MERTK VTN UGT1A5 NDUFC2 USP7 IRF8 INS SUMO1 FARS2 SLC1A1 IL1RN IL7R HPRT1 ACADVL HSF2 VCAM1 MME VKORC1 PIEZO1 GCLC ACAA2 EPX GNB3 UGT1A3 HTR1B MIF HNRNPA1 MT-CYB PIK3CA KCNN4 SYP ATP1A3 IGF1 ACP1 MSRA ATP1A1 CYP1A2 DAO CYP7B1 NRG1 EPHX1 RPA2 BNIP3 PRTN3 EGLN2 CYP2C9 UBE2I RANBP2 EPRS1 STK25 ABL2 EIF4E C5 AGTR1 MT-ND4 MAOB PSMD1 HSPA1B CALM3 AKR1A1 DYNLL1 PREP SLC5A6 PEX13 ODC1 JUND SELP AFG3L2 ATF6 CAPN1 BRIP1 G3BP1 NFKB2 SETX TRPC6 SERPINA1 ETFDH CTNNB1 STAT3 HNRNPK NOTCH1 CRHR2 HBG2 MRPL44 CYGB RCAN1 PRDX3 IL1RAPL2 PSAP GRIA1 GADD45A FANCD2 STK39 TTN UCP2 PJVK ERCC5 TSLP IL17A CDH5 ADPRS E2F1 GAPDH GSTM3 PTAFR IFNAR1 PDK4 CUL3 PRKAG2 CGAS MKI67 CCND1 TRPM2 GCK MAP2 EARS2 DSPP TNFRSF1B EIF2AK2 TRPV4 SCARB1 REST TSC1 MYCN SOCS1 SLC19A1 KAT5 CERKL THBS1 KCNA5 NOD1 GLRX WT1 NCOR1 ADORA1 CTLA4 TOR1A PRKAA1 NOSTRIN PIK3CD SMAD3 MIER1 SCD GPX3 FOXO4 SAA1 ADAR TPM1 HMGB1 CCN2 TRAP1 HLA-DRA NCAM1 IPCEF1 ADIPOQ TPMT GNAQ HLA-DQB1 CARS2 SPP1 PRKCB ABCC8 HSPG2 HFE RAC1 GLRX5 ITGB2 PHB1 GPX6 HAMP YWHAE GSTA1 MYD88 THRB PABPC1 CPOX COX6B1 CCL7 FAAH CSK NTRK1 GABRA1 IRAK4 PRKCH SELENOK EIF2AK3 GLP1R PEX5 ACAT1 ADM MAPK11 ACTB ALAS2 BARD1 C5AR1 KLRK1 GPX8 TRPV1 BLM TNFAIP3 SORD ORAI1 NDUFAF2 HIPK2 MTF1 STUB1 XK AHR NPM1 RPTOR GATA1 BDKRB1 CAT ANKRD2 LGALS1 PGR NR5A1 ATXN2 NTF3 C4A AKT3 SHBG STX1A GSTA4 APOC3 CD14 CD47 SCN1A MMACHC PARK7 KLF4 HRH2 ATF1 HK2 HSD17B10 CBS ARG2 HPGD NUP205 PRKAR1A VNN1 VIP PNPLA2 RPS6KA3 SLC25A1 MX1 STK4 B2M CIITA HSPA1A LCAT LONP1 AKR1C1 FOXC1 MSRB3 PMAIP1 AOX1 SMPD1 CAMK2G UGT1A10 HBA1 RORA DUSP6 MAP2K7 CCAR2 ALPL CST3 CAMK1 MAPK1 TTR MAP1LC3B MT-ND1 ADRB3 RPL36A-HNRNPH2 MBL2 TXN RNASE3 IRS2 TXNRD2 PARP1 RYR1 KCNA1 MAP2K2 HCFC1 EIF2B4 CYP2E1 CD163 STAT4 AQP1 TGIF1 PDGFRA CCR5 CTH CNTF SCT CALM1 ITK TLR3 DHFR IDH2 SDHB ALOX15 PITX2 NTHL1 CEP290 DPAGT1 CCR3 ASNS HADH ADCYAP1 PTPN22 SIAH1 ATP13A2 SIRT3 REN BACH1 PKD1 MGST1 NEFH ATF2 ATG5 PDX1 GDF15 BAG3 ALDH9A1 IGF1R IL16 EGFR FN1 AVP GFM2 NR4A2 MTHFR ERCC6 SCP2 CDC42 NRP1 MALT1 NOS2 DIABLO APEX1 DEFB4A GPX4 SOS1 PDE6C YAP1 IFIH1 BCL2L11 MPO ISG15 DHX36 CTSD MAPK9 NOX1 H6PD P2RY1 STK24 PLCG2 NDUFB11 OPRD1 CXCL12 UCN3 CREM MEN1 NDUFA8 CACNA1A TSC2 ZAP70 SIRT2 MYOC TP53BP1 AIF1 KNG1 PRODH PDE4D TMED4 NDUFA13 NR1I3 VAMP1 PRDX6 FGF2 DNM1L CAMK2A CAMK2D SPAST TP53 PRKACA VCL PRKG2 COL13A1 FLT1 YBX1 S100B ALDH7A1 ERBB2 LY96 FANCA AIFM2 UQCRQ H2AX CASP9 HTR2B INSR GCH1 KRAS LTA HSPA4 SLC11A1 SETD2 FEN1 VKORC1L1 CDK9 TIA1 PTGER4 CBL SDHAF2 MAX IRF9 S100A9 MFN2 GJA1 ALOX5 CLCF1 SLC6A4 CFL1 MICAL1 OLA1 TRAF3 IKBKE MT-ATP6 MDC1 RAD17 TULP1 PENK IL4 NSUN2 CDKN1B GCLM ADRA2C YWHAQ UCP3 MSN DYRK1A GSTT1 KRT1 SAMHD1 TPO SLPI KCNMA1 CASP2 RAD50 BRCA2 NDUFS1 STAT6 ACADM GTF2I VAV1 PSMA7 CHCHD2 CYP2B6 CSF1R MYLK TLR4 TIMP2 CAMK4 NPHS2 PON3 DRD4 CHRNB1 SREBF2 LIG4 SERPINF1 CDC25A GAP43 CYB5A MMP7 CAPN2 CNR2 ELAC2 PRKCQ NDUFAF5 ATP5F1E GUSB ACTG1 SBDS CRAT SGCE RAP1A ZFAND1 TOP2A MAPKAP1 MAP3K1 NBN XRCC5 ATP1A2 BACH2 NLRP12 JUN MSH6 CGB5 MRE11 CNGA3 CD274 NGF RIPK1 GHRH BDKRB2 TFAP2A PTX3 ADRB2 FGF1 ITGA2B UTS2 MMP13 CRYAA MAPK14 MSRB2 TLR7 SRC KHSRP BAZ1B GRM5 IL1RAP CDK5 NDUFA6 SLC29A1 P4HB FUS ATXN3 MAP2K1 NADK2 ABHD12 NUP153 NFS1 CSN1S1 WASHC5 FMO1 FKBP1A MANF LMBRD1 ENDOG BCL11B PPARD MST1 MMAA PDIA3 TAT MT-ND6 RPS27A NTS CYC1 OSM CHRM3 NR1D1 CHEK1 AGK TRAF6 BTK SST RPGR CD34 DNAH8 BTD IAPP OPA1 SELE NOD2 MAP3K7 FGFR2 ITPR1 DPYD SIRT1 VHL SCGB1A1 MAG NEIL2 BBC3 CSF3 STAT5B PRDX5 SIGMAR1 CHRNA1 BMP6 IBA57 PARG OGG1 SMAD2 AGTR2 ETFA NNT PRKAB1 CHRM1 COMT PSMB8 NOTCH3 DLST IL18 DPP4 CRTC1 HTR1A OSER1 CAMP MYH9 S1PR1 PNP WNT5A CEBPB HBA2 WAS CYP3A7 HBEGF PPIA CTSL TP63 PTPRC NME1 MAP3K4 EGR1 ACADS GLB1 CYP2J2 CFH CDKN1A MRPL12 P2RY2 GLUL PKM MT-CO3 PXDN ALAD SERPINB5 GAST CTSB TAC1 TRAF2 ESR1 TRH APOL1 MMP12 HTR2C NR4A1 FADS1 CES1 TACR1 CREB3 PRDX4 MGST2 IL3 PPARGC1A ATF4 AHCYL1 EP300 PECAM1 ATP5MK PRKCD PPBP CYP21A2 THRA LRRK2 COL1A2 CNGB3 NPPB PRDX1 EPG5 SOX2 GLRA1 ALKBH1 ASL CACNA1C SLC17A5 MGMT PNKD MUTYH MRPS14 ADCYAP1R1 SFN PTCH1 ARL6IP5 FOSL1 ITGB1 PGF ABCA1 HNF1A CTTN GAD1 BGLAP GFPT1 IGF2BP1 CTSG COG2 RPL5 SULT1A3 GBA1 UBE2N CYP24A1 NCF2 HIPK1 VCP ADH7 IL2RA CAV3 SLC1A3 LOX HERC2 TGM1 TUBA1B MAPK3 SLC6A3 PF4 MPZ CDH2 TFAM HSP90B1 RLBP1 DPYSL2 IL12RB1 ELK1 PLA2G4A OSGIN2 KRIT1 CYP3A5 TIMP1 JAK2 ETS1 CHCHD10 IL9 AS3MT FOXO1 H2BC21 TYMS NDUFS6 DDX1 ALOX12 HDAC1 ACTC1 TBK1 MBP KLF11 FANCM MTR ADH5 PLAUR F9 PRF1 CREB3L2 EME2 SMARCA4 SLC19A3 POLR3A SRXN1 CCNB1 GRK2 TRMU ZFP36 TIGAR LAMB2 CLN3 HDAC2 CREB3L3 NPC1 FOXP3 MAPKAPK3 MMAB IKBKG CASQ2 MC4R UBA1 AARS2 MTFMT DDAH2 SCN4A HCK TXNRD1 BECN1 TG SOCS3 BMP2 FANCI MAOA DNAJB1 HMGCR ESR2 CYP4A11 ARVCF HMOX2 IRF5 ACO2 PTGES3 MMP8 CSF2 IL1R1 ABCC1 CASK SLC19A2 MUC5AC TUBB3 SCN5A EIF2AK4 ENC1 TRIB3 NOS3 LRRC56 HSD3B1 NF1 PTH1R FGA EZH2 GATB SYT2 RET AOC3 HADHB PKLR DARS2 TPR ELAVL1 ADAM17 ROCK2 HSP90AA1 HSPA14 CYP19A1 GATA6 HSPA1L POLG POLH MRPS2 DSP CIRBP RBP4 POU1F1 PRNP NGFR SOX9 TSPO XIAP PRKCA CXCL16 TF OLR1 NFAT5 HSPA2 HBB CFTR ACADL PPIF LPA PRKG1 PRDX2 PIK3R1 PRKCG CHKA DAB2IP PDK1 RBX1 MMP2 NR1H3 CSF1 ACHE CASP8 POLR1C MKNK1 SDHAF1 FMO3 ADRA2A CASP4 TRIM25 LRBA MUC1 RXRA CACNA1S EDNRB RIGI C2orf69 GRIN2B ITGA2 CXCR2 OXR1 CYBB DDIT4 CYP27A1 CHGA TPH1 GPHN MAPK8 CHRNA4 FOXRED1 AGER ACOX1 MMP14 PLAU VPS13C SERPINA3 CPS1 STING1 MAVS FTO DLD CCL17 NDUFS2 NOSIP GABRB3 MRPS7 ZC3H12A POLE IL2RB TFEB PPM1D RYR2 EDN1 CREB1 ARG1 ETFB IREB2 APOA1 NCF1 MT-CO1 CARMIL2 ACACB PPP1R15B TNFRSF4 SPG7 EGR2 CXCL1 GRIN1 SLC4A11 FLG NDUFA11 MDH1 ACE DAB2 GPX1 RAF1 FOXM1 AKAP13 TYRP1 TGFBR2 IL5 CHUK GPX2 UGT1A4 NUCLEOLIN PAGE4 IFNAR2 TIMP3 HNF4A TCOF1 THBS4 NPPC TH CHRND CYP1A1 PHOX2B IL23R APAF1 TIMM22 BIRC5 SLC6A5 MICOS13 NAT2 CASP6 EDNRA CYP3A4 CYP27B1 JAK3 ITGAL ALDH18A1 VWF ADCY1 IL12B CYP17A1 PSEN1 STK11 STMN1 TMPO MRPS28 SLC22A5 ALDH1A1 NDUFB9 TNFRSF1A CSTB CCKBR ITGAM NDUFV1 PTGES TLR6 ASS1 LIF KCNJ11 MATR3 CD79A ADCY10 PON1 IL10 SLC3A2 RPL18 POLB TXN2 MAPKAPK5 MYH7 HSPD1 SELENOP DRD2 IRF3 TNFRSF11B ILK OXT NOA1 NUDT15 TLR8 SCN9A MDM2 MT-ND5 TBXA2R CCR1 TTC19 PRKCE KRT5 FLNA SURF1 FASTKD2 UGT1A9 HDAC4 EPOR MDH2 CLU HEXB PTS IRS1 MAPK7 GSTA2 PSMB9 CCL3 PNKP PVALB HSD11B2 SMN2 GAL IFNA2 ULK1 IL15 PYGM DECR1 ATP2A2 CXCR4 ACE2 FOXL2 SLC2A1 COLQ ERCC2 F2RL1 HDAC3 DLAT KMT2B FSCN1 IL33 PTHLH PRMT1 SENP3 PRKD1 PTGS1 RPA3 PLG PCSK9 MCL1 RARB UBE3A PSMC4 MC1R CARF FMR1 ARRB1 EPO LPL MMP1 LDHA CD27 TCIM HTR3A GLCCI1 GHRL ADH1B NPY COX4I1 SPHK1 AR IFNGR2 TPI1 GNRH1 MAP2K3 RB1 MTRR JUNB SLC6A1 GNAI1 IL18R1 SLC7A1 PRKCZ HIF1A TYK2 TRMT10C XRCC1 SIRPA ALB EIF4G1 MTF2 GNAS TNF PLCB1 FANCG CCNA2 TIMELESS BRF2 MRPS34 KIT ATR SLC12A2 ROCK1 PEX2 USP10 DNMT1 LGALS3 TP73 IDO1 PEX11B CCL2 BLVRB NLRP3 GUCY1B1 PIK3CB ERCC3 POLR2A SNCA DOK7 PFN1 RARA PINK1 PSIP1 GTPBP3 MYO9A CNTN2 HTRA1 PTGER2 HMGCL CD247 SLC16A1 ECHS1 CLSPN PNPO PRKN MAP2K4 CDH13 PSEN2 BCR BRCA1 FASLG MYH6 GRB2 COPB2 ALPP BID AHSP HAVCR2 GSTM4 MVK CD44 NDUFV2 ACTN4 IDH3A PTPN11 SARM1 ADA MT-CO2 CD86 IL12A TGFA OTC FASN H2AC18 TRDN TGFBR1 MAPK10 CISH BCS1L FXN GFM1 IL22 CDK2 PTCD3 TWNK MUSK NDUFAF4 PTGER3 PRKAA2 PLAT GSK3A ATP5F1A PTPN3 IFNB1 CD40 PDLIM4 NR3C2 GP6 CARD9 CREB3L4 KRT18 CDH1 GLRB RELA DUSP19 CHRM2 SDHD GZMB RNPC3 BCKDHA PLCG1 CACNA1B PIGA CD81 CLEC4A ALDH2 PCNA MB GPT RPS6KB1 CCL11 PTK2 PURA HSPA13 UCN2 APOH SHC1 IER3 TUFM MTRFR ATP7A PLK3 TLR5 IGF2 DNAJA1 F3 ITGAX ACOX2 GSTO2 CXCR3 MEFV MTOR NDUFS7 APOE F8 BCL6 MIPEP CD36 TAB2 HK1 KLK3 CDH23 PAH ANGPT2 FCER2 CD38 ITCH NDRG1 CD63 DCLRE1C MET MC2R HSPB1 RDH5 ADCY5 PYROXD1 BCHE LCP2 RNASEL IL7 XDH FGR SFPQ SERPINE1 ITGB3 PDE2A TGFB3 FAM120A HDAC9 ADORA2A CYCS HADHA AIMP1 GRN OAT PLA2G6 CFLAR TICAM1 CXCL2 EPAS1 AREG CYP11B1 ISCU SPG11 LBP GFAP SRF GLI2 GIGYF2 NCF4 CRTC3 DNM2 IL1B PDP1 FCGR2A RBM4 GGT1 SERP1 GRIN2A MAF FAS PLA2G2A LAMP2 EDN3 YWHAZ ACTA1 SQSTM1 MAPK12 CCL5 FADD ITGA4 MIEF2 CASP7 TNFSF10 MTO1 ARNT2 PTPA FKBP1B NR1H2 XPC HLA-C NDUFA10 RAD51 SFTPD PSTPIP1 LIPE HLCS TREM2 STIM1 TLR2 GCDH DRD1 NUDT1 FGF7 TLR1 HP C1S CAV1 BCL2 CD46 SLC39A14 ERN1 ACO1 GPX5 XPA UQCC3 FLNB DDC HSPA5 DUOX2 CANT1 PDE3A TGFB2 KAT2B ATXN1 GATA4 PRKDC PPP3CA IRF7 RASGRP1 MSH2 PTK2B HNMT SELENOS TGFB1 HLA-DPB1 NEIL1 LYN FMO2 CDKN2B MTTP NPPA TOP1 PEPD COXFA4 EPHA4 ASCL1 QDPR PNOC COQ2 SMN1 ABL1 NDUFS3 BIRC3 ANXA2 PUS1 TNFRSF13C SLC4A1 PNMT AKT2 CD80 C9orf72 PDPK1 P2RY12 NQO1 CCS TARS2 SLC6A2 ABCB1 LRP1 COX10 MRPS23 RHO ICAM1 AKR1C2 C19orf12 RAG2 CCR6 EIF4EBP1 F7 F2 VARS2 IMPDH1 CPT1A ITIH4 PAWR BCL2L1 GAREM2 RPL11 FLT3 PLA2G7 IFNA1 SYVN1 NR4A3 ADRB1 MMUT CNR1 VPS13B PTGS2 XRCC6 HTR2A PYCR1 NUP93 NAMPT CHRNE DHX9 DBH RUNX2 RAG1 BACE1 PNPT1 GSTZ1 IGFBP3 FPR1 CDK1 RPS3 S100A8 F10 CX3CR1 FTH1 DYRK3 SLC11A2 ELANE CRP YARS1 DNA2 PDE4A KRT16 WARS1 STAT5A JUP HCRT ECE1 DUSP1 RETN RPA1 GCG UBC PI3 CGA UCP1 ATG9B IL21 OSGIN1 UCN SOD2 AAAS MS4A2 SREBF1 GALC SLC25A4 RHOD HPX CCR7 SGCB NKX2-5 NDUFA1 TJP1 CXCR1 SMAD4 NUP62 MRPS22 EZR AGT HLA-G GJB2 LDLR GSS SDHC COA8 PROM1 CAPN3 BAD CA9 PTPN6 MBTPS2 APTX KCNH2 FSHR ATF6B ALOX5AP CD69 KLF10 PNPLA6 EEF2 OMA1 SLC2A4 H3C1 GATC MYH11 CYP2C19 PPARG NFKB1 NOS1AP ERCC4 RPE65 SELENON MAP2K6 ABCD1 HSPA6 DBT KRT14 SNTA1 FANCC MRTFA ROS1 FKBP4 NOL3 CSNK2A1 AVPR2 AGRN KEAP1 MAPK13 MEF2C MSR1 MAPK8IP1 PAK2 BMP4 SPARC APC RPS6KA5 C3 TUBB HERPUD1 TCIRG1 UGT1A6 LBR ATG7 GUCA1A VRK2 DMD ST3GAL4 COL1A1 NFE2L2 SESN1 AKAP9 GP1BA CP THPO VEGFC TXNIP TMEM161A AIFM1 IL6ST GSR ADNP TYROBP ATOX1 SCN4B TNFRSF11A SMC1A HSPA8 CXCL8 GGA3 TP53INP1 F2R NUPR1 FCGR3A DOCK2
